Gene lists read by software from the paper's tables and supplementary files (Rummagene). Names were converted to human gene symbols, whatever the organism studied; row order is not kept.

Genes (94): A2M, ABCA1, AP1B1, APOC1, APOE, ARHGAP24, ASAH1, ASTN2, ATG7, BNC2, C1QB, C1QC, CADM1, CD81, CD84, CDK14, CEBPA, CEBPD, CPM, CPVL, CTSB, CTSL, DENND2B, DENND4C, DLEU7, DMXL2, DNAAF9, DPEP2, DPYD, EYA2, FAM20A, FARP1, FMN1, FNIP2, FRRS1, FTL, GALNT10, GAS7, GK, GLDN, GPNMB, HGF, IL18, ITGAV, KCNMA1, KIF26B, LIMS1, LIPA, LPL, MAFB, MAN1A1, MERTK, MITF, MSR1, MYO1D, NCEH1, NHSL1, NPL, NUPR1, OLR1, PDGFC, PIK3IP1, PIK3R5, PLA2G7, PLD3, PPARG, PPT1, PRKCE, PSAP, PTPRG, RAD51B, RASAL2, RNF13, SAMD4A, SCIN, SERPINE1, SIGLEC8, SLC18B1, SLC1A3, SPIRE1, SPP1, SRGAP3, STARD13, SUSD1, TBC1D16, TMEM117, TNFAIP2, TPRG1, TREM2, TRHDE, TTC7B, WIPF3, XYLT1, ZNF804A
Column: NIHMS2136570-supplement-Table_S7.xlsx-mims_foamy-gene_symbol

Genes (100): AIF1, APOC1, APOE, APOO, ATP5F1E, BAIAP2L1, C1QA, C1QB, C1QC, CD14, CD74, CD81, COX7C, EEF1A1, EEF1B2, EIF1, FAU, FTH1, FTL, GAPDH, HLA-DPA1, HLA-DRA, HSPA6, MECOM, NACA, NBEAL1, OOEP, PLEKHA7, RACK1, RPL10, RPL10A, RPL11, RPL13, RPL13A, RPL14, RPL15, RPL18, RPL19, RPL21, RPL23, RPL23A, RPL24, RPL27, RPL27A, RPL28, RPL29, RPL3, RPL30, RPL32, RPL34, RPL35, RPL35A, RPL36, RPL36AL, RPL37, RPL37A, RPL38, RPL4, RPL41, RPL5, RPL6, RPL7, RPL7A, RPL8, RPLP1, RPLP2, RPS11, RPS12, RPS13, RPS14, RPS15, RPS15A, RPS16, RPS18, RPS19, RPS2, RPS20, RPS23, RPS24, RPS25, RPS27, RPS27A, RPS29, RPS3, RPS3A, RPS4X, RPS6, RPS7, RPS8, RPS9, TMSB10, TMSB4X, TPT1, TUBA1B, TXNRD1, UBA52, UBC, UQCRB, YBX1, ZNF90
Column: NIHMS2136570-supplement-Table_S7.xlsx-mims_iron-gene_symbol

Genes (6): KLF4, NES, PAX6, POU5F1, SOX2, UBE3B
Column: NIHMS2136570-supplement-9.pdf-0-Unnamed_7

Paper: PMC12834227 (part 6 of 6)
